Paper: PMC9822106 (part 43 of 178)
Source: Rummagene, which extracts columns of genes from supplementary tables. Genes are given as human symbols even where the study used another organism, and not in the table's order.

Column: pcbi.1010761.s009.xlsx-Endo_GEMs-V4783
Genes (26): RUFY1, RHPN1, RPTOR, BCL9L, SPRR3, STK32C, TRUB1, PLEKHF2, ZNF101, JAML, NUAK2, APOLD1, FILIP1L, ZNF830, APBA2, DPEP2, DIPK2A, RABL2B, LY6K, ULK1, NOTCH3, KDM7A, ZDHHC18, ATG9B, ATP6V1B2, BTBD9

Column: pcbi.1010761.s009.xlsx-Endo_GEMs-V4784
Genes (23): ZNF701, BRD1, NOTCH4, NPIPB5, DGKD, SENP3, ARHGAP27, CES2, CYTH3, ZNRF2, TOM1, TMEM167B, ADAM19, CIPC, MILR1, ERCC6, TVP23C, PEX26, SPINT1, MPV17L, ZSCAN16, ZFYVE26, APBA2

Column: pcbi.1010761.s009.xlsx-Endo_GEMs-V4785
Genes (26): KRT6C, KCNK5, SUPT3H, CACNA2D4, DYNLT2, CLDN5, CLCN6, ECM1, STK39, APOE, CDADC1, STN1, RYBP, ZNF124, AURKB, SLC15A4, NATD1, TSPAN2, EGLN1, SCAI, PPP1R14A, CXCL6, SARM1, CCDC170, MLLT11, RGS2

Column: pcbi.1010761.s009.xlsx-Endo_GEMs-V4786
Genes (23): ACE, SIDT2, HELB, ZNF514, RAB29, CLCN5, GARIN2, KIZ, ARMC7, CCL17, SERPINB9, ESM1, FZD10, PLAGL2, PPM1K, MYCL, GPATCH1, APMAP, PPP1R21, SWSAP1, ATG2A, CALHM6, HENMT1

Column: pcbi.1010761.s009.xlsx-Endo_GEMs-V4787
Genes (22): YBX3, LRRC37B, LRRC7, H1-4, FDCSP, LHPP, NCAM1, PTHLH, IFI27, KRT5, SERPINI1, ST8SIA4, ATP6V1E2, BDKRB2, CACNA1A, TMEM88, ITGA10, NBPF12, DPYD, MYL9, FLVCR2, PTCH1

Column: pcbi.1010761.s009.xlsx-Endo_GEMs-V4788
Genes (24): PYROXD2, SLC36A4, IGSF6, GATD3, HEATR5B, SOX17, MMS22L, TUBA1A, LY6K, WDR73, FIZ1, ZBTB39, CCDC152, SFRP4, METTL15, RIGI, IRS2, CA5B, APOE, LTC4S, AMDHD2, RBM12, FSTL1, ZNF669

Column: pcbi.1010761.s009.xlsx-Endo_GEMs-V4789
Genes (26): TMEM131L, GPR183, AGGF1, EZH1, MAP7D3, NIBAN1, RFLNB, PLEK, CAPS, AEBP2, IREB2, AOC1, PDGFRL, GPRC5A, AIF1, SLC25A38, TMCC1, ITGB4, SARM1, ANKRD36B, LRRC8B, BAHD1, AOAH, ARSA, TNFRSF18, HNRNPLL

Column: pcbi.1010761.s009.xlsx-Endo_GEMs-V4790
Genes (23): RGS13, ZNF787, PPP1R3D, SOX18, MYL5, ZNF829, ARAP3, CORO7, SETDB2, TDP1, TRAT1, IRGQ, RNF39, VPS26B, CLDN11, ST8SIA4, KDM4C, ZXDA, PDGFRL, GPRASP1, MED16, INAFM1, ZNF468

Column: pcbi.1010761.s009.xlsx-Endo_GEMs-V4791
Genes (29): CSF3, ZNF180, ZNF821, CCL4L2, WWP1, PYGO2, AKNA, MTFP1, TPM2, KLHL26, INHBA, TRAF1, PERP, RNF135, CCDC14, ATAD2B, NCDN, PDIK1L, CCL4, TMEM156, PXYLP1, CYYR1, TUBB4B, TRANK1, ZNF347, IRAK3, SETDB2, COL3A1, CCDC88B

Column: pcbi.1010761.s009.xlsx-Endo_GEMs-V4792
Genes (26): PAQR7, WDR7, LIPE, GNGT2, LHPP, HSPA6, TMLHE, PRSS22, POU2F1, SYCE1L, SHD, GRHL1, ABCB7, HEPHL1, MLLT3, ARHGEF3, MAP3K14, ZNF211, RASSF4, ZBTB34, PATL2, FAIM2, NAIF1, CSGALNACT2, KDM5D, LMOD3

Column: pcbi.1010761.s009.xlsx-Endo_GEMs-V4793
Genes (26): COG8, UBE2V1, SERPINB5, RELN, ZNF48, ZBTB21, H4C16, TNFRSF10D, UBXN7, GIMAP5, HMGCS1, EBI3, FAM184A, NEIL2, ZNF524, FBXL3, MAD2L1, TOR4A, SERPINB3, LILRA6, ING1, PTMA, NPTN, TLR2, ZNF200, ZNF525

Column: pcbi.1010761.s009.xlsx-Endo_GEMs-V4794
Genes (23): MUC1, OTUD7B, FXYD6, BPIFB1, MMS22L, CD81, RAB13, IKBKE, TBC1D2B, CAMK1D, ZNRF2, BCAS1, ARHGAP26, IDE, FCN1, CLEC7A, GTF2IRD2B, SNX9, SACM1L, OLFM2, EXOC3, ICE2, ERCC6L2

Column: pcbi.1010761.s009.xlsx-Endo_GEMs-V4795
Genes (20): TIMP3, CYB5D1, NUPR1, RP9, ZCCHC3, USP36, TULP4, ANKRD42, ZNF845, SS18L1, ECD, TBC1D25, BRSK1, ZAP70, DCAKD, EXOC1, MMP13, ME2, EPHA4, SERPINI1

Column: pcbi.1010761.s009.xlsx-Endo_GEMs-V4796
Genes (25): KIF2A, CYBRD1, EHMT1, NUP43, H2BC21, CTDP1, GZMA, TMEM168, IFI6, SAP25, MAP3K14, SFRP2, BBS9, SLC43A1, VPS54, ITGA10, ZBTB4, TNIP3, PPBP, CLASP2, COXFA4L3, FAM110A, PRPF18, HPGD, EDEM3

Column: pcbi.1010761.s009.xlsx-Endo_GEMs-V4797
Genes (26): PCDH1, RHOU, ASPN, TRAFD1, SENP7, KIZ, RASA4, KLF5, ZNF678, RND1, UBR5, VEGFA, TRPS1, MBTPS1, AXL, NBPF9, RELCH, SNN, ZNF880, NRROS, TRAF5, IFI44L, SIK3, PRPF18, MYB, KIF5C

Column: pcbi.1010761.s009.xlsx-Endo_GEMs-V4798
Genes (25): GGT1, IL1B, GK, MORN3, ZNF780A, FAS, DNAJC16, SERP2, CCRL2, GZMB, SPOPL, SERPINE2, ARMCX5, COX18, DPY19L3, FAR2, SOX4, FBLN5, ZNF347, PID1, GPR84, OCEL1, USP9Y, CMTM2, BTG2

Column: pcbi.1010761.s009.xlsx-Endo_GEMs-V4799
Genes (25): RBM12, PROSER1, KIF13A, CCSAP, SYNGAP1, NLRX1, ZNF517, MBD6, LACTB, C16orf54, GTF2H2, FGL2, SERAC1, ELK3, SUPT3H, RRAD, FASLG, QPCT, GAB3, SOX2, PAXIP1, S100A8, HCFC2, SLA, NAAA

Column: pcbi.1010761.s009.xlsx-Endo_GEMs-V4800
Genes (23): SUGP2, WFDC2, LDLRAD4, GTF2IRD2B, IFFO1, CMTM4, SETD4, TMEM192, PDGFD, ACSL1, ADA2, JAG2, CEACAM5, ATF1, UBE2C, TOB1, ZNF500, EGR2, GNLY, MMP12, ITPK1, TMEM106A, BMI1

Column: pcbi.1010761.s009.xlsx-Endo_GEMs-V4801
Genes (25): CABIN1, ZNF26, DUS2, ZNF101, NICN1, EGR3, ZNF222, CBLB, PPM1M, NXPH4, ATXN7, SLC10A7, LYNX1, MEOX1, CRISPLD2, MAN2B2, RFX2, FOXO4, QTGAL, MMP11, TRAF6, ANKRD36, EMB, IL18R1, ZBTB10

Column: pcbi.1010761.s009.xlsx-Endo_GEMs-V4802
Genes (25): METTL17, AOAH, MMP3, NRROS, SPOP, ARSD, P4HTM, ARL17B, ZDHHC2, AKNA, ATOSB, SH3BP2, ZNF398, HYPK, RGPD5, USP19, ARL17A, DPEP2, SNX18, ZNF335, CKB, SMAD7, INTS4, HHAT, ZNF836

Column: pcbi.1010761.s009.xlsx-Endo_GEMs-V4803
Genes (24): ZNF564, PLXDC1, C17orf67, ZNF525, ST6GAL1, CLSTN3, ZNF227, AKR1B10, ACOT7, RFXAP, RRM2B, C2orf42, RFTN1, DCAF16, KCNN4, RNASE6, ZNF518A, GZF1, RALGAPB, TNKS, AGER, TTLL3, MS4A1, CACNA1A

Column: pcbi.1010761.s009.xlsx-Endo_GEMs-V4804
Genes (24): P4HA2, GBP5, ISG15, PPP1R21, KIF5C, PI3, LILRB1, CD52, GCH1, MNMIP1, ZFAND2A, RGS18, KDM5C, GNG11, PRR4, NOMO1, CCDC126, GM2A, ADCK1, SIN3A, FBF1, NHLRC4, F8, PIK3C2B

Column: pcbi.1010761.s009.xlsx-Endo_GEMs-V4805
Genes (24): PIK3CG, SFSWAP, BCAS3, TYROBP, TAPBPL, HAUS3, SLC38A9, FTL, SYNC, SDR39U1, ARK2N, FLT4, ZNF77, RPAP1, RNF144B, EPHX2, FYCO1, FEM1A, R3HCC1L, LILRB1, CALD1, HNRNPLL, ZNF254, GPR162

Column: pcbi.1010761.s009.xlsx-Endo_GEMs-V4806
Genes (24): DGKA, PPP1R3B, TIGIT, ZNF280B, ZNF347, STXBP6, ZSWIM9, PNPT1, STXBP5, PIGN, GNGT2, ZNF586, ACOT7, DNAH1, GZMM, IGSF8, CXCL6, TMPRSS6, MMAA, ALDH3A1, SELENOP, ENG, NR2C1, FLVCR2

Column: pcbi.1010761.s009.xlsx-Endo_GEMs-V4807
Genes (22): UBR1, KIAA0586, RNF144B, PLA2G6, ENO3, PURB, TNIK, DLL4, KAT2B, EEIG2, CD36, SETD4, RPA4, HOXB3, PRMT7, ZNF275, CAMK1, HOXB2, ZNF304, ZNF7, VPS18, FMO5

Column: pcbi.1010761.s009.xlsx-Endo_GEMs-V4808
Genes (25): SGPP1, AP1S2, MYL11, ZNF384, SKI, ARHGEF15, PIGN, RGS5, MICAL2, CD1E, ASB7, ZNF592, UNC119, WDR76, ZBTB2, PRPF18, LAMB3, ANPEP, CCDC180, NBPF9, ZNF304, MDC1, P2RX7, TMEM62, MRPL38

Column: pcbi.1010761.s009.xlsx-Endo_GEMs-V4809
Genes (24): MATN3, ZNF362, FBXO46, GMEB2, CARF, RNF103, NHLRC4, PPP1R3D, MAN1C1, PALM, MPZL2, IKZF4, MRE11, ZNF75D, C19orf38, ETV1, SLC35E3, GBP5, CCDC30, ANKRD42, CD5, MXD1, SERPINB3, ZNF100

Column: pcbi.1010761.s009.xlsx-Endo_GEMs-V4810
Genes (24): PNPLA6, XPO1, SORD, ZHX2, CMKLR1, MTO1, SLCO2A1, PDE6B, ZNF564, SLPI, CCDC142, SNTB1, PRSS22, CSF3R, RRAS2, ZFYVE26, ZNF217, CDCA7, PPM1M, MEI1, MAP3K7CL, APP, H4C3, CHERP

Column: pcbi.1010761.s009.xlsx-Endo_GEMs-V4811
Genes (22): STRADA, PYGL, GABBR1, TSPYL4, ATP11A, PDE4A, NUDT7, ZNF181, TTC31, CCL23, HIRA, SLC6A14, USPL1, SBF1, TRAPPC2, EML2, MRGPRF, SIPA1L1, SNX10, ECD, TFPI2, MTHFSD

Column: pcbi.1010761.s009.xlsx-Endo_GEMs-V4812
Genes (22): POGZ, RPTOR, GAS1, PDGFRB, CLEC4A, AGO4, TK2, ALDH2, TMEM87B, MICB, CHML, ATG9B, LIPT1, TNFSF14, TFPI2, CCSAP, ST3GAL6, ME2, ZNF91, KICS2, TAPBPL, COX4I2

Column: pcbi.1010761.s009.xlsx-Endo_GEMs-V4813
Genes (24): KLF11, GPM6B, KANSL2, KIF13A, CES2, KIAA0232, SPRR1B, ABCD2, ZNF567, IRS2, CASS4, PTGS1, RNFT1, HBA1, FEM1C, APOE, ACSS1, HERC4, HIF1AN, LFNG, DENND1B, ZNF429, ZC2HC1C, LMNB1

Column: pcbi.1010761.s009.xlsx-Endo_GEMs-V4814
Genes (27): TMEM267, MIS18BP1, MOB1B, LRRC37B, SCAPER, DOP1A, FUT8, P2RY10, RHOQ, PLEKHM1, CXCL1, ZNF517, TNC, NPLOC4, CD68, H1-0, LILRB1, HAS2, WASHC2C, EREG, TNNT1, RND1, PRRT3, GSE1, ZNF701, NCOA4, ASPN

Column: pcbi.1010761.s009.xlsx-Endo_GEMs-V4815
Genes (24): ATP1B1, CA11, ISLR, ANKRD36C, LRRN3, ZNF799, FBLN5, PERP, SCIMP, POU2F1, SORD, SLC25A42, REXO1, ETS2, CRISPLD2, NRP1, LY6D, RFLNB, SLC43A2, PRIMPOL, CHRNB1, ADAM19, ZNF181, RP2

Column: pcbi.1010761.s009.xlsx-Endo_GEMs-V4816
Genes (22): H1-3, ACACB, ZSWIM4, TMCO6, PXK, SLC25A30, SBSN, KCNJ8, PIK3CA, SMIM8, ZBTB48, FLT4, KRT6C, ZNF624, ATAD2, BORCS5, ID3, SATB1, BEX2, DUSP14, PLEKHG2, BTAF1

Column: pcbi.1010761.s009.xlsx-Endo_GEMs-V4817
Genes (21): CLEC4E, HDC, MCTP2, FBXO44, PAQR6, RNFT1, PIGM, SPIN4, KLHL17, PCDH12, ADGRL2, INTS15, CCL19, MLYCD, LAX1, ZNF324, EPS8L1, SCEL, USF1, PITPNC1, ERRFI1

Column: pcbi.1010761.s009.xlsx-Endo_GEMs-V4818
Genes (23): OXR1, TFF3, NEK8, OVOL1, RBM34, CD36, TRMT13, CFD, TDRD9, HELQ, CCL7, ARID3A, INPPL1, MTG1, TRMT10B, TOX, GNG8, QTGAL, OGT, RGS2, GZF1, MYC, ADAMTS5

Column: pcbi.1010761.s009.xlsx-Endo_GEMs-V4819
Genes (27): RAB3D, CEP162, TFPI2, COL17A1, PACSIN1, SENP6, KLRD1, KRT16, GK5, ZNF814, SEZ6, PDE9A, ZNF628, IGFBP6, TOP3A, PSD4, ASTE1, JAG1, LEAP2, GRAMD1B, PAFAH2, CHUK, TMEM176A, GNA15, MED14, CEP290, ETV2

Column: pcbi.1010761.s009.xlsx-Endo_GEMs-V4820
Genes (27): EBI3, TMEM60, NUDT17, CATSPER1, PRKX, CYP24A1, SPHK2, GAPDH, ARL4C, ZNF432, MTERF2, KLHL15, MCM9, C2orf68, NUAK1, MEX3C, GK5, ALDH1A3, ANKZF1, STX11, DHFR2, SP4, GAB1, RHOQ, EP400, DGCR8, EMCN

Column: pcbi.1010761.s009.xlsx-Endo_GEMs-V4821
Genes (24): TRIM39, GOLGA8B, PDE6B, PKIB, RABEP2, TNFRSF25, STAG1, APLN, RBM15, COXFA4L2, IL13RA1, TPM2, KLHL21, KRT19, IKBKE, LYPD3, KCTD21, CSRP2, SLC16A11, TYW5, ZMAT3, NSUN6, ZNF784, TRIM46

Column: pcbi.1010761.s009.xlsx-Endo_GEMs-V4822
Genes (27): ZNF780B, SLC7A6OS, NUP153, INPP5B, SIMC1, RAB11FIP4, FAM53B, KDM6A, CCDC50, SLC6A6, AUTS2, BTAF1, ANKRD27, CD8A, ZNF829, ENGASE, G0S2, F8A3, ARL11, ZNF862, BEND7, NUDT7, ARL4A, PPM1N, RPS3A, SENP3, ZNF181

Column: pcbi.1010761.s009.xlsx-Endo_GEMs-V4823
Genes (26): ATG16L1, IQCB1, ZBTB4, CD3G, TMEM176B, TPM2, F13A1, IGFBP3, SLC33A1, DNAJB1, ZNF829, PTGS1, CCAR2, KMT2C, SH2D3A, ZNF721, HIGD1B, FAM162B, NKAPD1, PDLIM1, CTSS, MAL2, SELENOP, ZNF430, LEMD3, SRPX

Column: pcbi.1010761.s009.xlsx-Endo_GEMs-V4824
Genes (28): CD248, HOXB3, CXCL8, MEI1, OVOL1, TCEANC2, MMP10, SLX1A, SERPINB13, CHKB, EID3, KRT6B, GSTM3, KLHL21, MXI1, ARMCX5, FHL3, GBP3, DENND6B, SF3A2, CIC, CPAMD8, ZNF688, GMEB2, WWP2, PRG4, SERPINF1, COCH

Column: pcbi.1010761.s009.xlsx-Endo_GEMs-V4825
Genes (25): ABCG1, MMP12, SIRPB2, H2BC15, PTCD3, TAF1, UBR4, SIPA1L3, POU2F2, EPHA4, GCNT2, GAB1, ZNF559, ARHGEF6, SLC38A7, P4HA2, CTCF, NAPB, CEP78, TRIM46, KANSL1L, ADPRM, RABGEF1, ARAP2, CNBD2

Column: pcbi.1010761.s009.xlsx-Endo_GEMs-V4826
Genes (25): RHOQ, S100A16, CPEB3, METAP1D, RNF38, HMOX1, TAPT1, IPCEF1, RNF14, ZNF626, U2AF1L4, WDR5B, GALC, RGS1, SETD7, KBTBD8, MXD1, BEND7, SETD1A, IPMK, FGL2, SAT1, COQ7, GZMM, COCH

Column: pcbi.1010761.s009.xlsx-Endo_GEMs-V4827
Genes (27): MAP4K2, ERMP1, GNLY, INPP5A, HAUS2, DYNLT2, GIGYF1, ZFP62, PLB1, SCYL2, CTCF, PTCRA, ARHGAP25, ZNF654, ARL8A, MYLK, CCDC57, ARID3B, POLH, H3-5, IFIT1, SLC38A9, USP21, NPIPB15, TSHZ3, IL4I1, CD70

Column: pcbi.1010761.s009.xlsx-Endo_GEMs-V4828
Genes (24): FAM217B, LRRC27, POSTN, ABHD13, NABP1, SLN, ABRAXAS1, PLBD1, CABIN1, KDR, SLCO2A1, TYMP, S100A14, PDE7B, KYAT1, DNAJC27, C1S, RCAN2, ADAMTS10, CD9, SLC60A2, CCDC152, SGMS2, PLAG1

Column: pcbi.1010761.s009.xlsx-Endo_GEMs-V4829
Genes (20): CAMTA2, ARHGEF3, YOD1, CLDN3, SMIM8, GCA, FAM78A, IGSF6, ABAT, LENG8, DGCR6, STC2, STK11, C3orf38, ZKSCAN8, TBP, RANBP10, YY2, RIC3, EXTL3

Column: pcbi.1010761.s009.xlsx-Endo_GEMs-V4830
Genes (23): STS, AQP9, CTSK, NUAK2, NBPF9, C6orf132, CIART, PGAP6, PLCXD1, RBKS, GAS6, ITGA10, IL24, ZNF136, MR1, KRABD5, RAMP2, IRGQ, SESN3, GARIN2, MAP3K5, TRIM41, SFRP4

Column: pcbi.1010761.s009.xlsx-Endo_GEMs-V4831
Genes (25): MROH8, C1QC, TSLIG3C, CLN3, GIMAP7, SCYL3, MOAP1, FBF1, CEMIP, KCNJ2, UBOX5, VPS50, SFN, LIPT2, VPS18, KMT2D, BCOR, FYCO1, HSPBAP1, INTS3, BICRAL, ITGA10, BNIP3L, SLC43A1, SAMSN1

Column: pcbi.1010761.s009.xlsx-Endo_GEMs-V4832
Genes (24): ZNF665, RPL23A, SKIC2, LDLR, CDKN2D, ASNS, PTMA, CIART, NFATC2, NDRG2, RAPGEF2, ZNF136, ZMYM5, MBD3, PRMT2IP, PHF6, SMYD4, DDIT3, ZNF461, RNF214, TNFAIP3, ZNF668, PRR7, DHX34

Column: pcbi.1010761.s009.xlsx-Endo_GEMs-V4833
Genes (23): SNRNP48, RIPOR2, PDE12, DENND5A, AMPD2, PDZD4, CLDN14, KLHL18, TRIM11, ABCB7, SEMA3B, PYROXD2, MAP4K2, MOAP1, FAM76B, PDGFRL, OLFML3, ERRFI1, CYB5R5, GPALPP1, CLDN10, GPR35, HEMK1

Column: pcbi.1010761.s009.xlsx-Endo_GEMs-V4834
Genes (25): LYPD3, APOBEC3F, ZNF682, CLN3, OXSR1, S100A11, NEK4, COL3A1, DGKA, TNNT3, AREL1, RPL23A, BEX2, TTPAL, SYT11, MAST3, ZNF764, LRRC37B, NBPF11, ING1, CNOT4, GFI1, SOBP, IL13RA2, BTG2

Column: pcbi.1010761.s009.xlsx-Endo_GEMs-V4835
Genes (27): P2RX1, GRK3, AREL1, ZCCHC3, HIPK2, CALHM2, IFIT5, FAM76A, RASA4, IRAG2, FOXO4, RFX1, TBK1, PDE4DIP, FBXO33, MAGIX, TRIM23, FHIT, NLRP1, GCA, CYB561D1, ANKAR, USP20, MED14, CD1D, JMJD6, BLTP3A

Column: pcbi.1010761.s009.xlsx-Endo_GEMs-V4836
Genes (21): LAIR1, FCSK, SLC7A7, CDC20, TMEM267, TSLIG3B, CEACAM1, TM7SF2, RIPK2, SPINT1, SETD1A, MFSD8, JCHAIN, SPRY1, CHN2, MINDY1, ACSL6, H4C16, LAMB2, CPM, FBRSL1

Column: pcbi.1010761.s009.xlsx-Endo_GEMs-V4837
Genes (24): FANCA, COL5A2, PARP15, ZIK1, NCKAP5L, NIBAN1, LEPR, LEMD3, COL11A1, PGBD4, ZNF287, TAF3, ZNF557, P2RY11, PIK3R1, CNFN, GCHFR, NRP1, STC2, TBKBP1, NCOA6, CBFA2T2, IL10, AK5

Column: pcbi.1010761.s009.xlsx-Endo_GEMs-V4838
Genes (25): SLC2A1, NPRL2, H2BC5, ARNT, SEMA4F, CCL11, STX1A, KIAA0586, LTB, ARHGAP35, ZNF92, DDX3Y, KCNJ2, CLDND2, FBXL20, GTSF1, LPGAT1, TC2N, CXCL8, TCAP, PRR7, MSR1, UBA7, NUDT17, ZNF383

Column: pcbi.1010761.s009.xlsx-Endo_GEMs-V4839
Genes (24): IRF8, OAS1, SLCO3A1, GPR68, ZHX3, LYN, ZNF793, GPHRB, YPEL1, SLC45A3, TNFRSF18, USP22, PPP1R14A, EPHX2, EXOG, FBXW4, CCDC14, RENBP, DOCK11, EBLN2, HELLS, ZNF524, PROX1, HP

Column: pcbi.1010761.s009.xlsx-Endo_GEMs-V4840
Genes (27): NRROS, CASD1, ZBTB32, PLCG2, S100A6, ZFYVE26, LRRC27, MORC3, HFE, TAOK2, INPP5A, ZNF566, NCK2, RND3, TUBB2B, NFATC2, TBC1D10B, CALHM2, CALML5, ZNF836, MAN2B2, SEZ6, DAGLB, HCAR3, F2RL3, LY6D, ASGR2

Column: pcbi.1010761.s009.xlsx-Endo_GEMs-V4841
Genes (22): FLVCR2, IKZF3, RGCC, LBH, SLC18B1, CES1, MYL11, HBA2, UBXN2B, MMP11, THY1, AKTIP, PLCG1, TSPYL2, TMPRSS11A, POLR1F, RPTOR, TSLIG3C, DUSP10, ZNF385D, ARID3A, MSI2

Column: pcbi.1010761.s009.xlsx-Endo_GEMs-V4842
Genes (23): BOLA2B, NR4A2, TMUB2, OLIG1, ZSCAN9, TPRN, STC2, PGAP1, RAP1GAP2, ABCB4, SLC35A3, BCDIN3D, PHLDB3, CHCHD6, APOBEC3G, CD93, FRY, CXADR, ASB1, GZMB, SLF1, CAAP1, MICAL1

Column: pcbi.1010761.s009.xlsx-Endo_GEMs-V4843
Genes (23): SLC10A7, ARK2C, BCAT1, CAPN10, ZNF75A, MLLT11, PI16, FCAR, ZNF678, PABIR2, CERK, LRRC75A, DERL3, MAL, CPNE5, DSTYK, PRKCD, PMCH, PLCXD1, CALML5, SLC45A3, ZBTB48, QRSL1

Column: pcbi.1010761.s009.xlsx-Endo_GEMs-V4844
Genes (26): PLAGL2, UXS1, SERPINB5, ZBTB16, GDF11, MBTD1, UBASH3B, TMSB15B, TSPYL2, LFNG, UBE2V1, POC5, BLTP3A, CEP350, CFH, SPRR1B, LAYN, TMEM91, SMYD4, IFT38, ZNF821, ZNF480, PLAU, IRF8, AGAP2, NKG7

Column: pcbi.1010761.s009.xlsx-Endo_GEMs-V4845
Genes (22): ATMIN, TDP1, ADPRM, B4GALT5, CXXC5, ZNF708, NCALD, SLC12A6, LRRC8D, CDKN2AIP, LILRB1, ASPN, CALHM2, LSM14B, SPRR2G, CCND2, ZNF506, GDF11, TUBA1C, FBXL3, HMOX1, GNAQ

Column: pcbi.1010761.s009.xlsx-Endo_GEMs-V4846
Genes (25): CFP, CCDC136, RCHY1, ANKRD27, MAGT1, CHD1L, NCOA6, MCPH1, SLC16A13, SH2D2A, DUS2, SEC23IP, ZNF253, TRMT2B, SPIN4, VEGFA, FBXW4, MYLK, IFT38, INPP5K, MMP7, REM2, SNTB1, INPP5B, PLTP

Column: pcbi.1010761.s009.xlsx-Endo_GEMs-V4847
Genes (27): OSTM1, TMEM131L, ZMYM5, AGAP9, CRABP1, C1orf162, LRRC58, RRAD, IL1RN, SNAP47, SDE2, ACTG2, FUT4, TCN2, NDRG2, EHMT2, WWTR1, CHD8, PRDX1, AREG, SOD3, SLPI, MT1E, PGPEP1, PF4, NFYA, MMGT1

Column: pcbi.1010761.s009.xlsx-Endo_GEMs-V4848
Genes (25): SPRR2D, TOP2A, DCAF5, CLMB, MAP3K5, ARMC7, ABI3BP, SH2D2A, CYBB, SMIM1, STAT4, CLEC4A, INPP4A, IGSF8, FXYD7, ZNF726, ICA1, PHTF2, PAEP, SNN, PPP2R2B, STIM1, METTL15, OAS2, COL1A2

Column: pcbi.1010761.s009.xlsx-Endo_GEMs-V4849
Genes (25): NRL, SPINK6, ASTE1, SNAP47, ZDHHC2, RNF214, ASCL2, SGK1, ZNF738, TPCN1, ELL2, LHFPL6, PCNX2, ANO9, RPL7, GPR162, ZNF184, TCEANC, FABP4, NT5C3A, SLC25A26, TSHZ1, TUBB2B, ZNF385A, CLSTN3

Column: pcbi.1010761.s009.xlsx-Endo_GEMs-V4850
Genes (22): CSTB, TFPI, COQ7, ZC3H8, TBKBP1, ELL, ALG11, GAB2, ZNF611, GTPBP10, HAS2, ENPP4, CCDC102B, GALK2, APOBEC3D, EPB41, LPCAT4, CLN8, ARMC2, SLC36A1, DYRK1B, G2E3

Column: pcbi.1010761.s009.xlsx-Endo_GEMs-V4851
Genes (27): NAIP, IGFBP7, RETREG1, TCIM, EMILIN2, DMXL2, SULT1C4, ASPHD2, CLCA4, ZNF700, ZNF80, MAP3K14, CTC1, CCDC126, SMG7, ARHGAP29, CCL4L2, MARCO, DGCR2, TMCO6, KLRF1, ZNF420, STXBP4, GNG2, ZNF518A, RBP5, LAIR1

Column: pcbi.1010761.s009.xlsx-Endo_GEMs-V4852
Genes (23): PDZK1IP1, STX17, PRKCE, RIC3, GPR137B, ZNF761, PGD, THY1, PIM2, NDOR1, ZNF800, DUS2, F8, POLR3E, LRRC2, FLVCR1, CIITA, CRLF3, SDC4, SPATA2L, BLK, TMPRSS11A, TRMT1

Column: pcbi.1010761.s009.xlsx-Endo_GEMs-V4853
Genes (21): MMP17, TNFRSF10A, TNIK, FBN1, SH2D1A, ZNF586, GCHFR, CCL20, CEP78, CXCL8, ZNF665, PHLDB3, ZNF487, SERPING1, CLCN6, ASTE1, UNC13D, SFXN5, KAT6A, CLEC7A, CEP128

Column: pcbi.1010761.s009.xlsx-Endo_GEMs-V4854
Genes (27): ZNF484, TAS2R4, PDLIM1, TFPI2, TNNC1, MADD, C1S, CSTB, FZD10, SULF1, ZNF689, HERC2, RABGEF1, ADGRG3, AMN1, FCGR2B, SLC35A1, TMEM267, TM4SF18, ZMAT1, CYSRT1, H2BC21, MT2A, USPL1, CPVL, CDK5R1, TMEM63A

Column: pcbi.1010761.s009.xlsx-Endo_GEMs-V4855
Genes (26): GPR65, ANKRD44, PLEKHH2, PAQR6, GLIPR2, C21orf91, KIAA0040, HSPH1, EGR3, PIK3CG, DYRK1A, CWC22, DNAJA4, FBN1, ZNF700, GIMAP5, OASL, SNX30, TENT4B, TMEM62, HNMT, KRT19, SGSM2, GLT1D1, GAB3, CPEB4

Column: pcbi.1010761.s009.xlsx-Endo_GEMs-V4856
Genes (26): DPYD, CA5B, CENPM, MROH1, BEX5, ZNF585B, ATAD2, CD302, MYL5, KLF11, MICAL2, VIPR1, CCDC9, CPE, SETD6, ZNF28, GHRL, ARK2C, TUT1, PMAIP1, FBXO32, POM121C, APOM, CAMK2G, IL21R, PDPR

Column: pcbi.1010761.s009.xlsx-Endo_GEMs-V4857
Genes (26): PAN3, APLN, EEIG1, ARL14EP, NTS, AGAP9, FAAP100, CRADD, ENPP2, SOD3, GATD3, MOAP1, UBE2C, SMCO4, GPRC5A, BRD9, TSLIG3C, CCL18, CRYAB, IL18R1, EMSY, NXPE3, HSH2D, NPL, KIF19, ADAMTS5

Column: pcbi.1010761.s009.xlsx-Endo_GEMs-V4858
Genes (25): OLFML3, SEMA4A, KIAA1328, ASNS, TBC1D19, PHF8, SMYD4, INHBA, RAMP2, HSPBAP1, CLDN4, CHIC1, CD68, NKG7, TCF20, TBXAS1, RNF14, PRICKLE4, LRG1, DAPK1, IL10RA, RCAN2, FBN2, CD8A, TCTN3

Column: pcbi.1010761.s009.xlsx-Endo_GEMs-V4859
Genes (25): MLLT11, TECPR1, EPCIP, ZNF385D, ZC3H10, PTTG1, CD244, ZBTB14, RELCH, CLIC5, ZNF10, TIMP1, GZMB, SAT1, PSTPIP2, PDGFRA, L3MBTL4, P4HTM, CHD1L, APH1B, JCHAIN, ZNF567, MTF1, SLC60A2, BCL2

Column: pcbi.1010761.s009.xlsx-Endo_GEMs-V4860
Genes (19): ADGRE2, SRPX, FAM13C, SLCO2A1, MIA2, PMCH, FKBP15, SRBD1, DENND4B, ZNF316, PIBF1, CXCL3, ZNF585A, PRICKLE4, MAN1A1, SYNPO2, CATSPERG, MTF1, EDRF1

Column: pcbi.1010761.s009.xlsx-Endo_GEMs-V4861
Genes (22): COL6A1, HACD1, KIF21A, TC2N, KRT5, GAPT, RBM48, IL6, MSLN, KLF4, PDE7B, ASTE1, SDC4, PGBD2, NCF1, SYNGR1, EGFL6, FSCN1, VAMP4, EIF5A2, MAGIX, WNT5A

Column: pcbi.1010761.s009.xlsx-Endo_GEMs-V4862
Genes (19): LMTK2, LMNA, ZNF780B, GCNT1, ANTXR2, STX1A, MS4A7, C1orf21, ZNF280C, IRF8, TNFSF14, MCM7, HAL, NBN, NCKAP5L, GATAD1, ARID3B, TRAPPC9, MMP14

Column: pcbi.1010761.s009.xlsx-Endo_GEMs-V4863
Genes (26): NAIF1, SCX, TUBB6, DMXL2, UCHL1, KIAA0825, PDLIM4, ALOX5, RETN, DUSP10, TCL1A, TAS2R4, TIRAP, BCKDHA, FANCA, RELN, PPP1R15B, MPZ, IRF8, APOBEC3A, NCKAP5L, ENPP2, PTGIR, CARNMT1, SFRP2, MT1F

Column: pcbi.1010761.s009.xlsx-Endo_GEMs-V4864
Genes (21): GBP3, LIMK1, NBPF12, LSM14B, GAPVD1, LTC4S, SLC7A11, TIGD1, GIMAP5, LMO7, RUFY1, DHRS3, ATP5MGL, HMG20A, NIPAL3, CSKMT, PIK3C2B, NOL12, TMIGD2, EPB41L3, EBI3

Column: pcbi.1010761.s009.xlsx-Endo_GEMs-V4865
Genes (21): ZNF410, ABCA1, H2AC25, LEMD3, UBE3D, ZCCHC10, XYLT2, F2RL3, OLFML2B, ZNF7, FCGR2B, CSF2RA, CLMN, ZNF707, TMEM100, METTL15, STEAP1, AKAP7, SRGN, FCRLB, KBTBD11

Column: pcbi.1010761.s009.xlsx-Endo_GEMs-V4866
Genes (24): KCTD13, STAM2, DRAXIN, S100A9, SELE, CTSD, DUSP10, TOR4A, PIGA, EPCIP, TMEM161B, AKAP17A, TRANK1, GNG2, RDH11, TAF1C, ETV1, ERCC6L2, TTC39B, GPD1L, H2AC6, DLG4, EMSY, FAM199X

Column: pcbi.1010761.s009.xlsx-Endo_GEMs-V4867
Genes (21): FUOM, EPB42, RAB3GAP2, VIM, KRT5, S100A12, INTS1, ABCA4, WDR44, MCEMP1, TK2, ARRDC2, IFI6, INSIG1, ARHGAP12, S100A7, SLC16A13, LMTK1, MED14, RNF144B, PRKCA

Column: pcbi.1010761.s009.xlsx-Endo_GEMs-V4868
Genes (24): IDO1, NEFL, PCYT1A, PPM1L, PUM2, CCNG2, MYO7A, PASK, GBA2, PAQR6, ATG16L1, UMAD1, ATE1, MSMB, NSUN3, CALML5, PDGFA, CXCL9, CYP4V2, ZDHHC2, METTL15, TOX2, CTC1, ANKRD36B

Column: pcbi.1010761.s009.xlsx-Endo_GEMs-V4869
Genes (26): PRDM8, LTA4H, ACSS1, GSR, PLEKHA2, KRT6B, TUBGCP4, AHNAK2, SNX30, IGF2R, EXTL3, GSN, TNFRSF4, DGKA, IQSEC1, COL9A3, CCDC184, TLR4, RCBTB1, CYP27A1, CCDC146, PHKA2, SSBP2, PRDM15, MMP19, EIF5AL1

Column: pcbi.1010761.s009.xlsx-Endo_GEMs-V4870
Genes (22): TIAM1, ZBTB25, TSHZ2, KDM1B, GAS6, EEF1G, MINDY2, RUBCN, ICAM1, CLDN11, GRHL1, NSUN5, HOXB3, NKRF, SLC31A2, XRRA1, LIPE, COL8A1, ZNF557, SORD, SPRR2F, MPZ

Column: pcbi.1010761.s009.xlsx-Endo_GEMs-V4871
Genes (28): ZNF350, TTC21A, CCDC7, GIPR, PI4KB, ID4, CPSF2, CD24, ZFP14, GCSAM, EGR3, SGSM2, CCDC97, NHLRC4, NAIP, SPRY1, FSD1, MTMR11, ZNF701, KLRD1, GABRP, MAL2, MATN2, HIC2, TCTA, PAQR7, DPF3, TMTC2

Column: pcbi.1010761.s009.xlsx-Endo_GEMs-V4872
Genes (22): BCAS4, S100A2, OPA1, HEPHL1, TAMALIN, RHPN1, DENND4C, CD300E, FCN1, RHBDD1, OXNAD1, BLM, RAB33A, ZNF169, PDZD4, HSD17B7, SAMD10, EGR2, DHX58, ATP1B1, RFX1, GK5

Column: pcbi.1010761.s009.xlsx-Endo_GEMs-V4873
Genes (26): PCLAF, INTS1, ACOX1, CLIC3, CSF3, RALGAPA1, GAS1, RNF122, NDE1, ALOX5AP, ZNF2, MAN2B1, AGER, C5AR1, LST1, MAGEH1, PARP15, NUDT19, EPB41, RNF144B, AK9, TAPT1, TMEM176B, CDA, FHOD1, RNF111

Column: pcbi.1010761.s009.xlsx-Endo_GEMs-V4874
Genes (22): SLF2, MLLT11, ZNF680, IL1R2, SSX2IP, GZMK, ZNF280B, RGL4, B3GAT2, HOXB2, SLC38A10, SPINK5, ZNF468, RPS6KB1, SEPSECS, TMEM45A, TPPP3, ITPRIPL1, COL3A1, CTSW, RNF24, ZBTB21

Column: pcbi.1010761.s009.xlsx-Endo_GEMs-V4875
Genes (22): ZFP14, SCX, CMKLR1, ATP2A3, TRAF5, FOXP3, C2CD5, ARID3B, FUCA1, NTHL1, ZHX3, UVSSA, SP2, SPARCL1, MOSPD2, CDK19, TCP11L2, SETD1A, AXL, RGS9, GZMH, CLEC12A

Column: pcbi.1010761.s009.xlsx-Endo_GEMs-V4876
Genes (26): ZNF100, ZCCHC8, LLGL2, ZIK1, PROSER3, ZNF8, IFITM3, ABI3, MTMR1, PM20D2, RELN, CAPN12, KRT78, MYD88, SYNGR1, LPAR2, BMI1, JAZF1, DNAJC13, ZNF891, PRRX1, WARS1, SLC36A1, TIMP1, LRP1, CD96

Column: pcbi.1010761.s009.xlsx-Endo_GEMs-V4877
Genes (29): ANO9, FAS, KLHL26, AGAP2, CCDC97, POU3F1, SNX10, ZNF480, FHIT, CDK6, ZNF773, MMP12, ABCA2, NNMT, TMEM176A, RNF135, SLC25A35, ZNF689, ZNF124, COG5, RGS14, RPL3, KLF10, SNED1, ZNF14, HELB, ADRB2, CCDC152, RASA1

Column: pcbi.1010761.s009.xlsx-Endo_GEMs-V4878
Genes (25): ATR, MTG1, SNED1, NFKBID, ABCB4, NLRC3, PDPK1, APOBEC3A, KLHL18, FAS, CLIC3, SDC2, NID1, ZNF526, DENND1A, BNIP3, BCL11A, RPUSD2, SLC46A3, GDF15, CSF1R, HUS1, HMG20A, KSR1, MROH8

Column: pcbi.1010761.s009.xlsx-Endo_GEMs-V4879
Genes (25): SDC1, GTF3C1, ERMAP, AOAH, CWF19L1, TBC1D24, BCL6, POFUT4, C18orf32, ARHGEF6, C3, GRB10, IGSF22, MUCL1, ZNF263, BCO2, NUP107, TTC9, PAGE2, FHL1, GDPGP1, IFI30, SCEL, UBOX5, AMDHD2

Column: pcbi.1010761.s009.xlsx-Endo_GEMs-V4880
Genes (27): LAMA3, SDR16C5, MTFP1, PPP1R3E, AQP3, RAB33A, SLC25A42, VMAC, ZSWIM1, ERMP1, CYB5D1, OXR1, BRWD3, ATP2B4, ABCB10, S100A8, PRKACA, NBPF20, MMP7, ACSS2, RIGI, CEBPA, AMDHD2, CPPED1, CCDC159, ZNF793, MIGA1

Column: pcbi.1010761.s009.xlsx-Endo_GEMs-V4881
Genes (25): ZNF510, CDCA7, TRAF1, VPS18, TRAF5, CTSO, UBASH3B, KLRB1, LYST, ZNF335, PLA2G6, RARRES1, AREL1, ASCL2, THEMIS, ZNF554, IL6, TMEM209, CD59, HEG1, PDE7B, GEM, EAF2, RPS3A, DSC2

Column: pcbi.1010761.s009.xlsx-Endo_GEMs-V4882
Genes (24): RUNX1T1, CHFR, CST6, DUSP4, IFITM10, EAF1, PARP4, OSBPL7, MAP3K7, TIFA, ARL5B, IGFBP6, MMP11, CENPM, FCGR2B, ITGA6, WASHC2C, NPHP3, ZNF699, B3GAT2, ZNF417, MIA2, MEFV, CAPS

Column: pcbi.1010761.s009.xlsx-Endo_GEMs-V4883
Genes (26): PPM1L, COP1, TRIM73, CCR7, OTUD7A, CHD3, SLC14A1, CNFN, TUBA1C, TSLIG3B, SORD, QPCT, ZDHHC7, CDKAL1, FAM13A, DNAJC16, RNF157, SACM1L, ARHGAP25, RNF6, FKBP11, NPTN, THBS2, RMDN2, CPA3, FAM217B

Column: pcbi.1010761.s009.xlsx-Endo_GEMs-V4884
Genes (27): WIPF3, SWT1, STXBP4, FBXO44, CCDC91, BTN3A1, LBH, AGTPBP1, NUP153, CABLES2, MTMR3, LRRC8B, RHOT1, ZNF200, TMEM156, SPNS2, SLC7A6, ZDHHC1, NAIF1, AXIN1, HILPDA, IRF4, CPSF7, WDTC1, KICS2, EBI3, SCG5

Column: pcbi.1010761.s009.xlsx-Endo_GEMs-V4885
Genes (22): ZNF605, LZTR1, TNFSF4, GAN, USF1, ID2, MAP3K14, GCNT1, EBLN2, UCHL1, PCMTD2, ELMO2, EGR3, EXTL3, TRMT2B, FUCA1, P4HTM, NPIPB15, CAMK1D, GOLGA7B, ZNF628, ZMIZ1

Column: pcbi.1010761.s009.xlsx-Endo_GEMs-V4886
Genes (25): CDCA7, ZDHHC1, MMD, S100A8, AGAP9, H2BC21, SGK3, NPIPB4, CTSV, PTER, AP1S2, KRT18, APOBEC3C, STK11, PUS10, BRCC3, PTPRS, PPP6R1, RIPK3, DYNLT2, TMEM120B, PELI2, SLC25A53, TUBGCP4, EPB41L3

Column: pcbi.1010761.s009.xlsx-Endo_GEMs-V4887
Genes (23): ACOT7, NSMAF, ZNF395, POLH, GOLGA8Q, H2AX, ZNF675, TESC, PITPNM2, LYZ, UXS1, SPOPL, QPCT, PANK2, ZNF841, DEFB4A, ELL, SLC60A2, NEIL1, ATP6V1B2, CLDN1, FANCB, KCTD7

Column: pcbi.1010761.s009.xlsx-Endo_GEMs-V4888
Genes (21): ZNF429, CPPED1, ERMAP, JAKMIP1, COL12A1, HERC5, SCYL2, TCP11L2, ANKRA2, VPS11, TP53INP2, SGSM1, LGALS7B, FBXW8, ZNF26, TPM1, CIDEB, CDKN2D, ZBTB48, GNB5, MVB12B

Column: pcbi.1010761.s009.xlsx-Endo_GEMs-V4889
Genes (22): SLC60A2, CCL28, DENND1B, CPAMD8, ARHGEF11, RRM2, C20orf204, FXYD6, SOD3, POC1B, FMNL3, UBQLN2, ZNF829, KIAA0040, OTUD7A, CLDN10, PMCH, NOL9, KANSL1L, TP53I11, SLFN11, TIPE2

Column: pcbi.1010761.s009.xlsx-Endo_GEMs-V4890
Genes (23): PTCH1, CDYL2, TET3, TTC31, EPB42, VILL, PIK3C2A, SLC35E2B, SLC2A1, PDGFRL, ATP8B2, MIEF1, PRR5L, MVB12B, ZNF517, IRGQ, STXBP2, SIPA1L1, ZAP70, NCKAP5L, TYMS, GALNT2, PIK3R1

Column: pcbi.1010761.s009.xlsx-Endo_GEMs-V4891
Genes (24): BCL9L, BORCS5, VILL, CTSK, MUC1, RCSD1, TET3, FAM167B, PRKAG2, CLDN7, ANKDD1A, ADM, USP18, TESC, RASGRP1, MMP25, VCPKMT, ANKRD55, DMKN, HDAC9, KRT6C, KLHL8, ACTR3B, NATD1

Column: pcbi.1010761.s009.xlsx-Endo_GEMs-V4892
Genes (23): OPN3, CD1C, SLC25A20, FZD10, RAB33A, TNIK, MNDA, PRKAB2, NEIL2, ADPRM, SP2, ABHD5, PLB1, MTA2, CEP126, ARHGAP17, HBEGF, AGAP4, PGGHG, DNAJA4, LRRC75A, SH2D3A, TAF1A

Column: pcbi.1010761.s009.xlsx-Endo_GEMs-V4893
Genes (25): PBX3, ANGPTL4, MBD6, HBEGF, DCAKD, PELI3, C17orf67, PI3, ANKRD42, CRADD, CYRIA, GCNT1, ZNF567, LIPA, TTC33, CCL7, AUTS2, SDR42E2, ANKRA2, SARM1, ZNF587B, SCAF8, SLC16A3, LMTK1, STXBP6

Column: pcbi.1010761.s009.xlsx-Endo_GEMs-V4894
Genes (27): ZSWIM8, WNT5A, PRELP, KANSL1L, ZNF227, ZNF652, SNED1, TRAFD1, MAP3K10, HIGD1B, HBA2, C2CD3, ISG20, PRKAB2, CLN3, FUCA1, PGBD2, ZBTB11, GALT, ZNF382, COL6A3, SPRR2B, UBAP1L, VSTM1, SLC17A5, GAS1, UBE2Q1

Column: pcbi.1010761.s009.xlsx-Endo_GEMs-V4895
Genes (22): TWIST2, PCSK5, TNIK, VIM, RBM27, P2RY11, GAN, RALGAPA1, LAPTM4A, LINS1, FGD4, TAPBPL, GKAP1, NCK2, SERAC1, FAM13B, AMMECR1, NMB, KLHL28, IPMK, SPP1, NCCRP1

Column: pcbi.1010761.s009.xlsx-Endo_GEMs-V4896
Genes (26): COL6A3, CD248, SECTM1, CYBRD1, RNFT1, VWA5A, LAMP5, GAB3, ICOSLG, NAP1L5, SLC12A6, ZNF527, KBTBD3, WDR37, RBM45, TAF1A, POMC, ZNF134, BEX4, ZNF155, USP18, TMPRSS2, ABCA7, ALDH5A1, SPINT2, ACSL1

Column: pcbi.1010761.s009.xlsx-Endo_GEMs-V4897
Genes (23): AKNA, UCHL1, ADGRF5, IRF9, MAN2B1, SARM1, PIGA, POFUT2, DDX60, S100PBP, ATF7IP2, ZNF586, NPRL2, POLH, ZNF554, CDK1, TRIM35, RAD51B, SOCS1, ARL4C, RAB30, SLN, AHNAK2

Column: pcbi.1010761.s009.xlsx-Endo_GEMs-V4898
Genes (27): FGF7, MORC3, PDE7A, KBTBD8, RNF122, WDSUB1, GTF2H2, APOBEC3G, NAA30, DAPP1, SLC6A16, ZNF775, OLFML3, MATN3, CD40, NEU3, ELL2, PROCA1, GJA4, CXCL12, SLC25A40, MMRN1, APLN, PDP1, ERRFI1, MBOAT1, PXK

Column: pcbi.1010761.s009.xlsx-Endo_GEMs-V4899
Genes (23): NPPC, MAP3K14, HMGCS1, COL3A1, IGSF8, PTGDS, ZNF841, ZNF440, SFMBT2, SEMA4A, HBB, STXBP4, EHMT1, FUT7, PLA2G6, PSTPIP2, MZF1, RGS2, RELT, NPRL3, MAU2, TTC39B, CXCL16

Column: pcbi.1010761.s009.xlsx-Endo_GEMs-V4900
Genes (24): TMTC2, ASB7, TGM1, PRDM1, GRK3, SLITRK4, HELLS, GNG11, FGF4, TRIM46, LILRB2, TRAPPC14, ZNF101, CD226, DIABLO, GNS, MCF2L2, ZNF671, PRIMPOL, RUBCN, SYTL3, SERPINF1, EIF5A2, SHTN1

Column: pcbi.1010761.s009.xlsx-Endo_GEMs-V4901
Genes (23): EIF5AL1, PPBP, SELENOO, CD209, ACSS1, TRIM14, ZXDA, ZNF879, AKR1C2, ZBED6, TDP1, SP140, NBN, CLEC10A, PDGFRA, POU3F1, PIM2, FMO5, IFITM3, TPP2, ADAM19, WDR7, GPX1

Column: pcbi.1010761.s009.xlsx-Endo_GEMs-V4902
Genes (23): SLCO2A1, UBAP1L, IL33, ITGAM, TBC1D24, ZNF821, VPS50, ARMCX5, RDH5, PCED1B, CDH11, KLHL9, ACSL1, JADE1, POLG, DMXL2, PTGDS, FBXW4, TBC1D25, ZNF571, KRTDAP, CHERP, RASA1

Column: pcbi.1010761.s009.xlsx-Endo_GEMs-V4903
Genes (20): AMN1, WDR48, DUSP1, RNF135, B3GNT7, HILPDA, PPP1R3D, APOD, SMCR8, FYCO1, LPCAT4, CHI3L2, DNAJA4, TC2N, LOXL2, TPK1, GTF2H2, NEK5, IGFBP7, ANO9

Column: pcbi.1010761.s009.xlsx-Endo_GEMs-V4904
Genes (26): PCED1A, TRIM35, RTN1, AGAP9, SNAPC1, DGCR8, PLXDC2, IGHMBP2, CLEC11A, FKBP4, EIF5A2, RASA3, AGO1, BTAF1, ST8SIA1, TSPAN2, KICS2, GSE1, RP2, ARMC5, SLC2A13, GPX1, CWF19L1, ZNF561, ZBTB37, ZNF563
